Source: Rummagene, which extracts columns of genes from supplementary tables. Genes are given as human symbols even where the study used another organism, and not in the table's order.

Genes (12): CDKN2D EXOSC1 EXOSC8 EXOSC2 IFI27 TPPP3 TMED3 EXOSC9 EXOSC6 MRPL28 EXOSC10 TCEAL1
Column: JEHP-12-362.nxml--Participants
Caption: from the study. The complete data of the participants are listed in demographic data **Table 1**  Characteristics of participants in the researchp1p2p3p4p5p6p7p8p9p10p11p12p13p14p15p16p17p18p19p20p21p22p23p24p25p26P27

Paper: PMC10743943
